Source: Rummagene, which extracts columns of genes from supplementary tables. Genes are given as human symbols even where the study used another organism, and not in the table's order.

Genes (7): MAD2L1, KIF2C, CENPE, CDT1, AURKB, CDKN3, UBE2C
Column: med-2022-0492.nxml--Unnamed_1
Caption: were defined as the TOP10 genes in all five measures and are displayed in **Table 2**  The TOP10 genes estimated by CytoHubbaCCNA2CDC20CCNB2KIF11AURKBCCNB1TOP2AUBE2CBUB1PLK1

Genes (7): CCNB1, BUB1B, CCNA2, NUSAP1, KIF2C, KIF20A, TOP2A
Column: med-2022-0492.nxml--Unnamed_2
Caption: were defined as the TOP10 genes in all five measures and are displayed in **Table 2**  The TOP10 genes estimated by CytoHubbaCCNA2CDC20CCNB2KIF11AURKBCCNB1TOP2AUBE2CBUB1PLK1

Genes (7): AURKB, KIF11, CCNA2, CDCA8, BUB1B, CCNB1, TOP2A
Column: med-2022-0492.nxml--Unnamed_3; med-2022-0492.nxml--Unnamed_4
Caption: were defined as the TOP10 genes in all five measures and are displayed in **Table 2**  The TOP10 genes estimated by CytoHubbaCCNA2CDC20CCNB2KIF11AURKBCCNB1TOP2AUBE2CBUB1PLK1

Genes (7): AURKB, PLK1, KIF11, CCNA2, CCNB1, UBE2C, TOP2A
Column: med-2022-0492.nxml--Unnamed_5
Caption: were defined as the TOP10 genes in all five measures and are displayed in **Table 2**  The TOP10 genes estimated by CytoHubbaCCNA2CDC20CCNB2KIF11AURKBCCNB1TOP2AUBE2CBUB1PLK1

Paper: PMC9263893
